Paper: PMC3740367
Source: Rummagene, which extracts columns of genes from supplementary tables. Genes are given as human symbols even where the study used another organism, and not in the table's order.

Column: v1.xml-Table_2-Unnamed_1
Genes (33): MAP3K3 ANKRD12 AGPAT2 ELOVL5 MCL1 DACH1 AQP3 ADRA1B HECW1 EXOSC4 DHX29 IVD PCDH9 CCDC69 GYG2 EEA1 LLGL2 COASY CALCA MOGS IP6K1 KDM4B INTS3 ADCY1 KCNN2 AACS OSGEP IFNAR2 MON1B IDH2 EIF5B GFPT1 ALG12

Column: v1.xml-Table_3-Genesymbol
Genes (28): ADRA1B SLCO1A2 HNF1A IGF1 TNFSF14 HMOX1 SREBF1 RARA IFNAR2 IL4 EPO NR1I2 SOD2 AVPR1A JUN MMP14 XIAP PPARA PML GGT1 ADRA1A E2F1 SMPD1 EPOR SLC4A2 IL6R FGF2 GSK3B
